Source: Rummagene, which extracts columns of genes from supplementary tables. Genes are given as human symbols even where the study used another organism, and not in the table's order.

Genes (5): HDAC2, HDAC4, HDAC5, KAT2A, SIRT1
Column: JDR2016-4065382.nxml--Enzyme_category
Caption: provide a central mechanism for regulating gene expression and cellular signaling events in DN (**Table 2**)  Reported HATs/HDACs in DNHATsGCN5P300p/CAFHDACsHDAC2HDAC4HDAC5SIRT1

Paper: PMC4917685
